Source: Rummagene, which extracts columns of genes from supplementary tables. Genes are given as human symbols even where the study used another organism, and not in the table's order.

Genes (13): SYT8 SNAP25 STX18 RAB3A RAB3C SYN1 NAPG STXBP1 CAMK2N1 SCAMP5 CAMK2G RIMS1 CAMK1G
Column: gb-2009-10-7-r72.nxml--Gene
Caption: Using this scoring strategy, we selected candidates of neuronal-specific enhancers from a pool of 3,3**4**  High scoring and corresponding low scoring multi-species conserved elementsCAMK2N1SCAMP5SNAP25STXBP1RAB3CSYN1RAB3ACAMK2GNAPGCAMK1GRIMS1STX18SYT8

Genes (36): CALM3 STX1B SYT9 SCAMP5 VAMP4 SYNGR3 CALM2 SNAP25 GDI1 RAB3A RAB3B SYT5 SYT13 STX1A SVOP DNM1 PCLO RAB3C SYT16 UNC13C EXOC3 SYN1 CAMK2G APBA2 CAMK2N2 VAMP2 STXBP1 NAPG NLGN3 CAMK1 NLGN2 SV2A RPH3A TSPOAP1 CAMK2N1 VAMP1
Column: gb-2009-10-7-r72-S1.doc-0-Clustering_of_107_murine_presynaptic_genes_1
Caption: The following additional data are available with the online version of this paper: Tables S**1**  Additional data file 1Table S1 lists 107 presynaptic genes in corresponding expression clusters. Table S2 lists TFBSs identified in Rab3A MCEs. Table S3 lists 42 additional genes potentially regulated by Rab3A ECR1's CRM and their expression levels. Table S4 lists all primer sets used in this study  Click here for file

Genes (36): CALML4 RABAC1 NAPA RABIF RAB5C EXOC8 RABGGTB CAMK1G APBA1 STX2 RABGGTA CASK ERC1 EXOC2 ASPM RABGEF1 CALML3 DMXL2 RIMS3 SCAMP2 RAB3GAP1 EXOC4 RIMS1 SCAMP4 CALM1 CAMK2D RAB5B BSN RAB5A EXOC7 SCAMP3 CAMK4 RAB3D EXOC6 GZMB EXOC1
Column: gb-2009-10-7-r72-S1.doc-0-Clustering_of_107_murine_presynaptic_genes_5

Genes (35): SYT15 SYT8 SLC30A3 VAMP8 STXBP4 SYT10 SYTL2 SYP SYT14 SYT7 STX16 SYT2 SYNGR4 SYTL1 VAMP3 SYT6 STX11 SLC30A4 STXBP2 UNC13B SYN3 STX7 VAMP5 SYT3 STX8 STX5 STX17 UNC13D STX18 STX6 STX4 SNAPIN SYTL4 SYT12 SYNGR2
Column: gb-2009-10-7-r72-S1.doc-0-3

Paper: PMC2728526
